Gene lists read by software from the paper's tables and supplementary files (Rummagene). Names were converted to human gene symbols, whatever the organism studied; row order is not kept.

Genes (15): ALDOA C1QBP CLIC1 CLNS1A GSTO1 LDHB PGAM5 PLPBP PPP1CA PSMA4 SPIN1 WDR77 YWHAE YWHAG YWHAH
Column: OncolRes-31-29698.pdf-6-Gene

Genes (28): AARSD1 ABCC8 ABCG2 ADAM19 ANGPT1 ANPEP ASXL2 C18orf63 CPA4 CYP26B1 CYSRT1 G2E3 H1-2 H1-4 HMGA2 IQCB1 ITSN2 MED18 MTNAP1 NEB NIPSNAP3A PABPN1L PFN2 PLIN2 SERPINB7 SMPD2 SNRNP27 TBC1D4
Column: OncolRes-31-29698.pdf-8-Gene_name

Genes (29): A1BG ABLIM1 CA13 CDC123 CEP152 CEP350 CGAS CMYA5 DOP1A EIF2AK4 EPS8 FPGS H1-3 ITGAE KANK1 MAGEE1 MBD4 MORC2 OCIAD2 OFD1 PLIN4 RAD23A RNF149 RPS29 RYR3 S100A2 SPATA31E1 SYNE2 ZNF512
Column: OncolRes-31-29698.pdf-8-Gene_name_1

Genes (20): C19orf33 C2CD2 C9orf40 COPE DTWD1 DYNLT3 ELF1 FBN1 FRYL GOLGA8R HSPA1L IRS2 MAPK7 MLLT3 MRTFB MYOD1 NFXL1 SDC4 SYAP1 VPS53
Column: OncolRes-31-29698.pdf-9-Unnamed_2

Genes (19): ALPI ALPP ENO3 EPB41L3 GPNMB HMG20B MRC2 MRPS17 MRPS23 MTRF1 NCBP2 NCKAP1L PDE1A PLCL2 S100P SLC2A3 SSR3 TMT1A TSPO
Column: OncolRes-31-29698.pdf-10-Gene_name

Genes (19): ASS1 ATP6V0D1 BDH1 CADM1 COX11 DHCR7 EZH2 FBXO4 FILIP1 GLO1 GUSB H2AC14 ITPR1 MAPKAPK5 NECTIN2 PCK2 SIAE SPANXB1 TFRC
Column: OncolRes-31-29698.pdf-10-Gene_name_1

Genes (30): ALDH5A1 ARGLU1 ARMCX3 ATP5MJ CLTB CMC2 CSRP2 EXOG FAHD1 FAU GDA GNPTG ISCU ISOC2 KLHL13 LANCL1 MSLN MTX2 N4BP3 NNT PDE3A RHOB S100A4 SGMS1 SLC39A10 SNRPD3 SUMF1 SUMF2 TMEM11 TP53I3
Column: OncolRes-31-29698.pdf-11-Unnamed_2

Paper: PMC10319584
